Paper: PMC12582833
Source: Rummagene, which extracts columns of genes from supplementary tables. Genes are given as human symbols even where the study used another organism, and not in the table's order.

Column: medi-104-e45643.nxml-Table_1-Exposures; medi-104-e45643.nxml-Table_2-Exposures; medi-104-e45643.nxml-Table_3-Gene
Genes (10): DPP9, CTSH, JAML, UPP1, GPR35, HLA-C, COQ8A, CAT, RELT, WEE1
